Paper: PMC4917846
Source: Rummagene, which extracts columns of genes from supplementary tables. Genes are given as human symbols even where the study used another organism, and not in the table's order.

Column: srep28415-s2.xls-Table_S5-SYMBOL
Caption: Supplementary Dataset 1
Genes (164): ACO1, ACO2, ACYP1, ACYP2, ALDOA, ALDOB, ALDOC, ATP5F1A, ATP5F1B, ATP5F1C, ATP5F1D, ATP5F1E, ATP5MC1, ATP5MC2, ATP5MC3, ATP5ME, ATP5MF, ATP5MG, ATP5PB, ATP5PD, ATP5PF, ATP5PO, ATP6AP1, ATP6V0A1, ATP6V0A2, ATP6V0A4, ATP6V0B, ATP6V0C, ATP6V0D1, ATP6V0D2, ATP6V0E1, ATP6V0E2, ATP6V1A, ATP6V1B1, ATP6V1B2, ATP6V1C1, ATP6V1C2, ATP6V1D, ATP6V1E1, ATP6V1E2, ATP6V1F, ATP6V1G1, ATP6V1G2, ATP6V1G3, ATP6V1H, BPGM, COXFA4, COXFA4L2, CS, DHX58, DLAT, DLD, ENO1, ENO2, ENO3, FBP1, FBP2, FH, G6PD, GAPDH, GAPDHS, GLS, GLS2, GLUD1, GLUD2, GPI, GPX1, GPX2, GPX3, GPX5, GPX7, GSR, H6PD, IDH1, IDH2, IDH3A, IDH3B, IDH3G, LDHA, LDHAL6A, LDHAL6B, LDHB, LDHC, MDH1, MDH2, ME1, ME2, ME3, MT-ATP6, MT-ND2, MT-ND4, MT-ND6, NDUFA1, NDUFA10, NDUFA11, NDUFA12, NDUFA13, NDUFA2, NDUFA3, NDUFA5, NDUFA6, NDUFA7, NDUFA8, NDUFA9, NDUFAB1, NDUFB1, NDUFB10, NDUFB11, NDUFB2, NDUFB3, NDUFB4, NDUFB5, NDUFB6, NDUFB7, NDUFB8, NDUFB9, NDUFC1, NDUFS1, NDUFS2, NDUFS3, NDUFS4, NDUFS6, NDUFS7, NDUFV1, NDUFV2, NDUFV3, OGDH, OGDHL, PC, PCK1, PCK2, PDHA1, PDHA2, PDHB, PFKL, PFKM, PFKP, PGD, PGK1, PGK2, PGLS, PGM1, PGM2, PKLR, PKM, PRPS1, PRPS1L1, PRPS2, RIGI, RPE, RPIA, SDHA, SDHB, SDHC, SDHD, SUCLA2, SUCLG1, SUCLG2, TALDO1, TCIRG1, TKT, TKTL1, TKTL2, TPI1

Column: srep28415-s2.xls-Table_S5-ENSEMBL
Caption: Supplementary Dataset 1
Genes (159): ACO1, ACO2, ACYP1, ACYP2, ALDOA, ALDOB, ALDOC, ATP5F1A, ATP5F1B, ATP5F1C, ATP5F1D, ATP5F1E, ATP5MC1, ATP5MC2, ATP5MC3, ATP5ME, ATP5MF, ATP5MG, ATP5PB, ATP5PD, ATP5PF, ATP5PO, ATP6AP1, ATP6V0A1, ATP6V0A2, ATP6V0A4, ATP6V0B, ATP6V0C, ATP6V0D1, ATP6V0D2, ATP6V0E1, ATP6V0E2, ATP6V1A, ATP6V1B1, ATP6V1B2, ATP6V1C1, ATP6V1C2, ATP6V1D, ATP6V1E1, ATP6V1E2, ATP6V1F, ATP6V1G1, ATP6V1G2, ATP6V1G3, ATP6V1H, BPGM, COXFA4, COXFA4L2, CS, DHX58, DLAT, DLD, ENO1, ENO2, ENO3, FBP1, FBP2, FH, G6PD, GAPDH, GAPDHS, GLS, GLS2, GLUD1, GLUD2, GPI, GPX1, GPX2, GPX3, GPX5, GPX7, GSR, H6PD, IDH1, IDH2, IDH3A, IDH3B, IDH3G, LDHA, LDHAL6A, LDHAL6B, LDHB, LDHC, MDH1, MDH2, ME1, ME2, ME3, NDUFA1, NDUFA10, NDUFA11, NDUFA12, NDUFA13, NDUFA2, NDUFA5, NDUFA6, NDUFA7, NDUFA8, NDUFA9, NDUFAB1, NDUFB1, NDUFB10, NDUFB11, NDUFB2, NDUFB3, NDUFB4, NDUFB5, NDUFB6, NDUFB7, NDUFB8, NDUFB9, NDUFC1, NDUFS1, NDUFS2, NDUFS3, NDUFS4, NDUFS6, NDUFS7, NDUFV1, NDUFV2, NDUFV3, OGDH, OGDHL, PC, PCK1, PCK2, PDHA1, PDHA2, PDHB, PFKL, PFKM, PFKP, PGD, PGK1, PGK2, PGLS, PGM1, PGM2, PKLR, PKM, PRPS1, PRPS1L1, PRPS2, RIGI, RPE, RPIA, SDHA, SDHB, SDHC, SDHD, SUCLA2, SUCLG1, SUCLG2, TALDO1, TCIRG1, TKT, TKTL1, TKTL2, TPI1
